Gene lists read by software from the paper's tables and supplementary files (Rummagene). Names were converted to human gene symbols, whatever the organism studied; row order is not kept.

Genes (7): WHR1 C6orf47 PRB3 BAG6 CLIC1 MSH5 GPANK1
Column: pone.0182659.s003.docx-0-Ghrelin
Caption: appearances of the gastrocnemius and soleus muscle were unremarkable (Fig 4 and S1 and **S2**)  Morphological appearance of soleus and gastrocnemius muscle after H&E staining in Zymosan-Ghrelin treated rats.Muscle was frozen in melting 2-methylbutarate and later sectioned (8 micron thickness) then stained with H&E.(DOCX)  Click here for additional data file

Paper: PMC5552127
